Gene lists read by software from the paper's tables and supplementary files (Rummagene). Names were converted to human gene symbols, whatever the organism studied; row order is not kept.

Genes (19): ADGRD1 ANGPTL7 APOB CFD CLEC3B COL2A1 COL9A3 EFNB2 GRIA1 HPD LPL MAL2 MFAP4 PCSK2 RARRES2 RASL10B SAA1 SLPI SNORC
Column: 41598_2020_Article_72261.nxml--Gene
Caption: the genes that were differentially expressed between NP and AF cells. Our analysis identified **2**  Genes upregulated in NPCOL2A1ANGPTL7SAA1LPLEFNB2GRIA1RARRES2ADGRD1APOBPCSK2CFDLOC101927740HPDSLPIRASL10BMAL2C2orf82MFAP4COL9A3CLEC3B

Genes (31): BHLHE41 E2F7 ELK1 ELK3 ETV1 ETV4 ETV5 FOXM1 FOXQ1 GPER1 HES1 HMGA1 HMGA2 HOXB2 JARID2 LCORL MAFB MSC MSX1 MXD3 NR2F1 NR2F2 PRRX1 SARNP SATB1 SOX4 SOX5 TBX3 TCF7 TEAD2 TOX2
Column: 41598_2020_72261_MOESM1_ESM.docx-4-Gene
Caption: of known marker genes specific to NP and AF (Fig. 1b,c and Supplementary Fig. **S1**)  Supplementary information 1

Genes (29): CREB3L1 EBF1 ETS1 ETV7 FOXP2 HIVEP3 JDP2 KLF15 KLF2 KLF3 KLF4 KLF5 MKX PLAGL1 PLSCR1 SIX2 SIX4 SNAI1 SOX15 SP110 STAT1 STAT5A TBX18 TCF7L2 THRA THRB VDR ZBTB10 ZBTB16
Column: 41598_2020_72261_MOESM1_ESM.docx-5-Gene
Caption: of known marker genes specific to NP and AF (Fig. 1b,c and Supplementary Fig. **S1**)  Supplementary information 1

Genes (23): ACAN AK5 BIRC5 CDK1 COL11A1 COL2A1 COL9A3 COMP CYTL1 DSC3 EDNRA EFHD1 FMOD FOXM1 IL15 ISM1 KDM4E LRRC17 MSX1 PCSK2 PLK1 SAA1 SFRP1
Column: 41598_2020_72261_MOESM1_ESM.docx-7-GENE_NAME
Caption: of known marker genes specific to NP and AF (Fig. 1b,c and Supplementary Fig. **S1**)  Supplementary information 1

Genes (1007): ABHD12 ABHD2 ABL1 ABRACL ACADVL ACIN1 ACO1 ACSL4 ACTB ACTG1 ACVR1 ADA ADAM12 ADAM19 ADAM9 ADAMTS12 ADAMTS14 ADAMTS15 ADAMTSL1 ADD3 ADGRA3 ADGRL4 ADH1B ADH7 ADSS2 AGO2 AHI1 AHRR AK5 AKAP12 AKAP13 AKAP17A AKAP9 AKNAD1 AKR1B1 AKR1C1 AKR1C2 AKR1C3 AMPD2 ANAPC11 ANAPC15 ANK2 ANKH ANKRD10 ANKRD29 ANLN ANP32E ANPEP ANXA1 ANXA11 ANXA6 AOPEP AP2B1 AP2S1 AP3B1 AP3D1 APCDD1L APEX1 APH1B APLP2 APP APPBP2 AQP1 ARG2 ARHGAP11A ARHGAP18 ARHGAP22 ARHGEF3 ARL3 ARL4C ARL6IP1 ARL8A ARMCX1 ARPC1A ARPC1B ARRB1 ARRDC3 ASB1 ASB3 ASIC1 ASPM ATG4B ATOSA ATOSB ATOX1 ATP1B3 ATP2A2 ATP5F1A ATP5F1B ATP5F1C ATP5MC3 ATP5ME ATP5MJ ATP5MK ATP5PF ATP6V0A1 ATP6V0C ATP6V0E1 ATP6V1A ATP6V1C1 ATP6V1D ATP6V1F ATRX AURKA AURKB B2M B4GALT3 BAALC BABAM1 BAG6 BASP1 BAZ1A BCL2L11 BCL2L12 BCL2L2 BDKRB1 BDKRB2 BEX3 BHLHE41 BIRC5 BMERB1 BMP2 BMP6 BPNT2 BUB3 BZW2 C14orf119 CA12 CA5B CAB39 CACNA1A CACNA1C CACYBP CADM1 CALCOCO1 CALM3 CALR CAND1 CAPG CAPN15 CAPN2 CAPZB CARD10 CARD19 CARD6 CAVIN3 CBFB CCAR1 CCDC34 CCN5 CCNB1 CCNB2 CCND1 CCNG1 CCT4 CCT6A CD109 CD276 CD320 CD44 CD55 CD63 CD70 CD99 CDC6 CDCA5 CDCP1 CDH2 CDK1 CDK17 CDK2AP2 CDKN2B CDKN3 CDT1 CELSR1 CENPB CENPE CENPF CENPH CENPK CENPM CENPU CENPW CEP170 CFL1 CHCHD2 CHD3 CHI3L2 CHMP1B CHMP2A CHPF2 CHSY1 CIAO2A CIBAR1 CISD2 CIT CKAP2 CKAP4 CKS2 CLCN7 CLDN11 CLEC11A CLMP CLTA CLTC CMC2 CMKLR1 CMTM8 CNIH1 CNIH3 CNOT4 COA1 COA6 COL14A1 COL18A1 COL6A3 COL7A1 COLEC12 COPA COPG1 COPS9 COPZ1 COQ10B CORO2B COX14 COX17 COX6C COX7A2 COX7B COXFA4 CPEB4 CPNE1 CPSF3 CREB3L2 CRYGS CSDE1 CSGALNACT2 CTHRC1 CTNNAL1 CTNNB1 CTNS CTSA CTSB CTSK CTSL CTTNBP2 CXCL8 CYGB CYSTM1 CYTH2 CYTL1 DAD1 DAP DAZAP1 DBI DBN1 DCBLD2 DDB1 DDX39A DDX3X DDX5 DDX6 DECR1 DEDD2 DEPDC1 DHPS DHX15 DKK1 DNAJA1 DNAJA4 DNAJB1 DNAJB11 DNAJC18 DNALI1 DOCK10 DOCK4 DPP4 DTNA DTYMK DUSP4 DUSP6 E2F7 ECI2 ECT2 EDEM2 EDEM3 EDNRA EID1 EIF1B EIF4G3 ELK1 ELK3 ELOC EMC10 EMC3 EMILIN1 EML1 ENG ENOSF1 ENPP1 ENY2 EPAS1 EPN1 EPN2 ERLEC1 ERMP1 ERO1B ESM1 ESPL1 ETV1 ETV4 ETV5 EVI2A EVI2B FABP5 FAM107B FAM174C FAM89B FAM91A1 FANCI FAP FAR2 FAXDC2 FBXL17 FBXO33 FHOD1 FIP1L1 FKBP11 FKBP1A FLCN FLRT2 FLVCR2 FLYWCH1 FN1 FNIP1 FOCAD FOXF2 FOXM1 FOXQ1 FRMD6 FSCN1 FUCA2 FXYD6 FYB1 FZD7 FZD8 GABARAPL1 GADD45A GALNT12 GALNT5 GAP43 GAS2L3 GATAD2B GDF15 GDF5 GDF6 GEM GGH GJA1 GJB2 GLIPR1 GLMP GLRX3 GLT8D2 GM2A GNAI3 GNAS GNG11 GNG12 GNG2 GNPTAB GNS GPER1 GPNMB GPR137B GPR155 GPR68 GPSM1 GPSM2 GRAMD1A GSTM3 GSTO1 GTF2A2 GTF3C1 GYPC H1-0 H1-10 H1-2 H2AX H2AZ1 H2AZ2 H2BC12 H2BC21 H2BC5 HAS2 HBEGF HDAC2 HDLBP HECA HES1 HEXB HMG20B HMGA1 HMGA2 HMGXB3 HNRNPA1 HNRNPA2B1 HNRNPC HNRNPH3 HNRNPM HNRNPU HOMER3 HOXB2 HOXC10 HPCAL1 HSD17B11 HSP90AA1 HSP90B1 HSPA4 HSPA5 HSPE1 HSPH1 HTRA1 HTRA3 HYAL3 HYOU1 IER3 IFI16 IFT80 IGDCC4 IGF2BP2 IGFBP5 IL13RA2 IL1R1 ILF2 ILF3 IMMT INO80C INPPL1 INSC INTS1 IRAK1 IRAK2 IRF2BPL IRS1 ITGA10 ITGA2 ITGA5 ITGA7 ITGB1 ITGB5 ITGBL1 ITPKB ITPRIP IVNS1ABP JAM2 JARID2 JCAD JUN KANK2 KBTBD6 KDM4A KDM6B KDM7A KHDRBS1 KIF11 KIF13B KIF23 KIF26B KIF2C KIF5B KITLG KLHL41 KNSTRN KPNA2 KRT10 LACC1 LAMA4 LAMA5 LAMB1 LAMB3 LAMP2 LAMTOR5 LARP4 LARP6 LCORL LDHB LDLR LENG8 LGALS1 LGALS3 LGALS3BP LIF LIMK1 LNX1 LOC728392 LOXL1 LPAR1 LPIN2 LRIG1 LRP1 LRP12 LRP8 LRR1 LRRC17 LRRC59 LRRC8A LSM3 LTAP1 LTBP1 LTBP3 LY6K LY96 MACF1 MAF MAFB MAFG MAN1A1 MAN2A1 MANF MAP1A MAP4K4 MARCKSL1 MAST4 MAT2A MATCAP1 MATN2 MCTP2 MCTS1 MDH1 MDH2 MED28 MEDAG MELK METAP2 METTL9 MEX3B MGST3 MICOS10 MICU1 MIEN1 MIS18A MLLT11 MME MMP11 MMP14 MMP2 MMS19 MPG MRC2 MRFAP1 MRPL51 MRPL52 MRPS6 MSANTD3 MSC MSMP MSX1 MT1G MT2A MXD3 MYDGF MYH10 MYH9 MYL6 MYL6B MYO1E MZT1 NARF NASP NAV3 NCAPD2 NCAPG NCS1 NDP NDUFAB1 NDUFB4 NDUFS1 NDUFS5 NDUFV2 NEDD8 NEU1 NFATC4 NIBAN2 NICOL1 NID2 NISCH NMB NOC2L NOL8 NOMO1 NONO NOP10 NPC1 NPEPPS NPTX1 NR2F1 NR2F2 NRP1 NT5DC2 NT5E NTAN1 NTN1 NUCB2 NUDT1 NUMB NUSAP1 OAF OAZ1 OCIAD2 OLFML2B OS9 OSBP2 OSBPL3 OSGIN2 OST4 OSTM1 OTUD5 P4HA3 P4HB PACC1 PAMR1 PAQR5 PBK PBLD PBXIP1 PCBP3 PCGF1 PCLAF PCNA PCOLCE2 PCSK9 PDE5A PDE7B PDGFRA PDIA4 PDIA6 PDLIM4 PDPN PDXDC1 PFKM PFKP PGAP6 PGD PGM2L1 PGPEP1 PGRMC1 PHC2 PHF21A PHIP PHLDA1 PHLDA2 PHLDB2 PI15 PITPNC1 PITRM1 PKIG PKM PLAU PLAUR PLCB1 PLD1 PLEKHM1 PLEKHO1 PLIN2 PLIN3 PLK1 PLPP5 PLXDC1 PLXNC1 PMF1 PNP PODXL POLE4 POLR1D POLR2A POLR2E POSTN PPFIBP1 PPIA PPIB PPP1CC PPP1R12C PPP1R15A PPP2CA PPP2R1B PPP2R3A PPP3R1 PPP4C PPP6R1 PPP6R3 PRC1 PRDM8 PRDX4 PREX1 PRKAR1A PROCR PRR11 PRRC2C PRRX1 PRXL2A PSAP PSD3 PSMA2 PSMB3 PSMB7 PSMD12 PSME4 PTGR1 PTGS2 PTHLH PTOV1 PTPRK PTTG1 PYGB QPRT RAB11A RAB13 RAB1B RAB9A RABEP1 RACGAP1 RAP1B RAP2B RASD1 RASL12 RBFA RBPJ RBPMS RCN3 RDH11 RERE REXO2 RFTN1 RFX8 RGL1 RGP1 RGS17 RHOBTB3 RIN1 RIN2 RIPK4 RNF10 RNF144A RNF145 RNF19B RNF7 ROBO1 RP2 RPA1 RPA3 RPAIN RPL22L1 RPL34 RPL39 RPN1 RPN2 RPS27L RPS29 RPS6KA3 RPS7 RRBP1 RRM2 RTL5 RTL8C RTTN SARNP SAT1 SATB1 SCARA3 SCARB2 SCYL2 SDCBP SEC24C SEC61B SEC61G SELENOH SELENOK SELENOP SEMA3A SEMA3D SEMA5A SEMA6D SENP5 SERPINE1 SF3B5 SFPQ SFRP1 SFRP4 SGCD SGO2 SH2B3 SH3BGRL SH3BGRL3 SH3BP5 SH3KBP1 SH3PXD2A SH3PXD2B SHCBP1 SHISAL1 SHKBP1 SHROOM2 SKP1 SLC12A6 SLC14A1 SLC16A2 SLC16A6 SLC20A1 SLC22A23 SLC25A3 SLC25A5 SLC2A5 SLC38A5 SLC38A7 SLC40A1 SLC43A3 SLC5A3 SLC6A15 SLC6A6 SLC7A11 SLC7A8 SLCO4A1 SLIRP SLK SMAGP SMARCA1 SMARCC1 SMC4 SMIM29 SMIM3 SMOX SMS SMYD3 SNAI2 SNED1 SNRNP200 SNRPB2 SNX29 SNX8 SNX9 SOAT1 SON SOX4 SOX5 SPEG SPG21 SPHK1 SPOCD1 SPON1 SPON2 SPRY2 SPRY4 SPTLC3 SPX SREK1IP1 SRGN SRP54 SRPX2 SRSF1 SSR3 SSX2IP ST13 ST3GAL1 ST6GAL1 STARD3NL STEAP4 STK17A STK25 STMN1 STN1 STT3B STX18 STX1A SUB1 SUGT1 SULF1 SUMO3 SURF4 SV2A SVIL SYNJ2 SYT11 SYT7 TACC3 TAF9 TBC1D8 TBX3 TCEAL8 TCEAL9 TCF7 TCN2 TDP2 TEAD2 TFPI TFPI2 TFRC TGFB2 TGFB3 THBD THBS2 TIMP1 TIPARP TK1 TM4SF1 TMED5 TMEM119 TMEM132A TMEM158 TMEM256 TMEM258 TMEM44 TMEM50A TMEM60 TMOD1 TMSB10 TMSB4X TMT1A TNFAIP6 TNFRSF10D TNFRSF19 TNFRSF21 TOMM6 TOP2A TOX2 TP53BP1 TP53I3 TPBG TPCN1 TPM4 TPX2 TRAPPC3 TRIB2 TRIM41 TRIM5 TRPV2 TSC22D1 TSPAN13 TSPAN14 TSPAN6 TSPAN9 TSPYL1 TTYH3 TUBA1A TUBA1B TUBA4A TUBB TUBB3 TULP4 TUSC2 TUT7 TWIST1 TWSG1 TXNL1 TXNRD1 TYMS UACA UBA1 UBALD2 UBAP1 UBB UBE2C UBE2E3 UBE2M UBE2T UBE4B UBL3 UBL5 UBR4 UCHL1 UGDH UHRF2 UQCC5 UQCRB VAMP4 VAT1 VCP VEGFB VEGFC VGLL4 VIM VMP1 WDR1 WDR12 WDR26 WIPF1 WIPI1 WLS WNT5A WWTR1 XRCC5 XRN2 YBX1 YIPF3 YIPF4 YWHAE ZBED5 ZDHHC7 ZEB1 ZEB2 ZNF106 ZNF207 ZNF608 ZNF787 ZNHIT1 ZNRF1 ZWILCH ZWINT
Column: 41598_2020_72261_MOESM2_ESM.xlsx-AF_upregulated-Unnamed_1
Caption: compared to NP cells (FDR corrected p-value < 0.05) (Table. 1 and Supplementary Table. **S1**)  Supplementary information 2

Genes (1103): A2M AADAT AARS1 ABCA2 ABCC3 ABHD14B ABI3BP ACADSB ACAN ACKR3 ACSL1 ACSS1 ADAMTS2 ADAMTSL4 ADARB1 ADCY2 ADGRD1 ADGRG6 ADM2 ADPRS AEBP1 AFF3 AGA AGT AGTRAP AHCY AHNAK AHNAK2 AJUBA AK2 AK4 ALCAM ALDH1L2 ALDH3A2 ALDH3B1 ALDH5A1 ALKBH7 ALPK2 ALS2CL AMOTL2 ANGPT1 ANGPTL2 ANGPTL4 ANGPTL5 ANGPTL7 ANK3 ANXA2 AOX1 APOB APOBEC3G APOL2 APOL6 ARF5 ARFGEF3 ARHGAP29 ARHGEF17 ARHGEF4 ARID5B ARL2BP ARL6IP4 ASAH1 ASAP3 ASL ASNS ATF1 ATF4 ATF6 ATP10A ATP1B1 ATP2B1 ATP2B4 ATP5F1D ATRAID ATRN ATRNL1 AVPI1 AXL B4GALT1 B4GALT4 B4GALT7 BCAT1 BCL9L BGN BIVM BLMH BLTP1 BLVRB BNIP3 BNIP3L BRINP1 BTF3 BTG1 C10orf143 C11orf68 C12orf57 C19orf33 C1QL1 C1QTNF3 C1R C1RL C1S C1orf122 C1orf198 C1orf21 C3 C8orf58 CAB39L CACNB4 CAMTA2 CAP2 CAPN3 CAPS CASTOR1 CAV2 CAVIN1 CBX5 CCDC126 CCDC170 CCDC71L CCDC80 CCDC85B CCL2 CCN2 CCN6 CCNB1IP1 CCNG2 CCNI CCPG1 CD1D CD24 CD40 CD81 CD9 CDC42EP1 CDC42EP3 CDC42EP5 CDC50B CDH11 CDH19 CDIN1 CDIPT CDK5RAP2 CDK6 CEBPD CEBPG CEP126 CFB CFD CFH CHCHD10 CHCHD6 CHI3L1 CHID1 CHLSN CHPT1 CIB2 CILP CIMAP1B CIRBP CITED2 CKB CLDN1 CLEC3B CLIC3 CLIC4 CLIC6 CLIP1 CLOCK CLTB CMPK2 CMSS1 CMTM6 CNN3 CNPPD1 COBLL1 COL11A1 COL12A1 COL15A1 COL16A1 COL1A1 COL1A2 COL2A1 COL4A1 COL4A2 COL5A1 COL5A2 COL5A3 COL8A1 COL8A2 COL9A3 COMP COMT COMTD1 COPZ2 COQ4 COX4I1 COX7A1 CP CPA4 CPE CPED1 CPM CPQ CPXM2 CPZ CREB3L1 CREG1 CRIM1 CRIP1 CRIP2 CRISPLD1 CRYAB CSKMT CSPG4 CTDSP1 CTDSPL CTF1 CTSD CTSF CUBN CUTC CX3CL1 CXCL12 CXCL16 CYB561A3 CYB5A CYBA CYBRD1 CYP39A1 CYP4V2 CYTH3 DAB2 DAPK2 DCN DCUN1D4 DCXR DDAH1 DDAH2 DDX60 DDX60L DENND1A DEPP1 DEPTOR DGCR6 DHCR24 DHRS3 DHX58 DIXDC1 DKK3 DLC1 DMKN DNAJC1 DNPEP DNPH1 DOCK8 DOK1 DPP7 DPT DPYSL2 DSC3 DSG2 DSP DSTN DTX3L DUOXA1 DUSP23 DYNC2I2 DYNLT3 EBAG9 EBF1 EBPL ECH1 ECI1 ECM2 ECRG4 EDF1 EEF1A1 EEF1B2 EEF1D EEF1G EEF2 EFEMP1 EFEMP2 EFHD1 EFNB2 EGLN1 EHD2 EHD4 EIF2S3 EIF3E EIF3F EIF3H EIF3L EIF4A2 EIF4E3 ELAC2 ELL2 ELMO2 EMP2 ENAH ENDOG ENHO ENO1 ENPP2 EPB41L3 EPB41L4A EPHB6 EPHX1 EPS8L2 EPSTI1 ERFE ERGIC3 ERICH2 ERMARD ESD ETNK2 ETS1 ETV7 EVA1B EXOSC10 EXOSC7 EZR FAAP100 FADS1 FADS3 FAHD2B FAM20C FAM241B FAM47E FARSB FAU FBLN2 FBLN7 FBXO2 FBXO6 FCGRT FERMT2 FEZ2 FGF7 FGFR1 FGFR2 FHL1 FMOD FNDC3B FOXO3 FOXP2 FRY FRZB FSTL1 FSTL3 FTH1 FTL FTO FXYD1 FZD4 GAA GABRE GALE GALK1 GALNT13 GALNT18 GALT GAPDH GARNL3 GAS6 GBE1 GBGT1 GBP1 GCH1 GCHFR GCNT1 GFRA1 GGACT GGT5 GJD3 GLS GLT8D1 GMDS GNB4 GOLGA8A GOPC GPC1 GPC6 GPI GPR176 GPRASP1 GPT2 GPX3 GREM1 GRIA1 GRIK2 GSTM5 GSTP1 GYS1 H6PD HACD1 HADHA HAPLN1 HAPLN3 HAUS4 HCCS HCFC1R1 HDAC7 HEBP2 HERC3 HERC5 HERC6 HGSNAT HIF1A HILPDA HINT1 HIVEP3 HLCS HMOX1 HOXC4 HPD HRCT1 HS3ST3B1 HS6ST1 HSBP1L1 HSD3B7 HSPA2 HSPB2 HSPB6 HSPB7 HSPB8 HSPG2 HYAL1 HYI IARS1 ICA1L ID4 IDH1 IFI35 IFI44 IFI44L IFIH1 IFIT1 IFIT2 IFIT3 IFITM1 IFITM2 IFITM3 IFNGR1 IFRD1 IFT52 IGF1 IGFBP4 IGFBP7 IGSF3 IL10RB IL11RA IL15 IL1RAP IMPA2 IMPDH2 ING2 INHBA INPP5A IQSEC1 IRAG1 ISG15 ISG20 ISM1 ITGA11 ITGB2 ITGB8 ITIH5 ITM2C JAG1 JAK1 JAZF1 JDP2 JTB KAZN KCNQ3 KCTD1 KIAA0930 KIAA1671 KIF1C KIF21A KIF5C KLF15 KLF2 KLF3 KLF4 KLF5 KLF7 KLF9 KLHDC9 KLHL13 KRAS KRT7 KRT8 KRTCAP2 L3HYPDH LAMB2 LAMP3 LAPTM4A LBH LCLAT1 LDAF1 LDHA LEPROT LGALSL LGR5 LHFPL6 LITAF LMCD1 LMO7 LOX LOXL3 LPIN3 LPL LRP3 LRRC15 LRRC2 LRRC8D LUM LYNX1 LYPLA1 LYRM1 MAGIX MAL2 MAOA MATN3 MBOAT1 MBP MCUB MDFIC MDK ME1 MED13L MEGF6 METRN MFAP4 MFF MFGE8 MGLL MGP MICALL1 MID2 MIDEAS MIF4GD MITF MKNK1 MKX MMP7 MN1 MOXD1 MPST MRGPRF MT1X MTHFD1L MTHFD2 MUC1 MX1 MYADM MYD88 MYL5 MYLK MYO1C MYOF MZT2B N4BP2L1 NAAA NABP1 NACA NACA2 NANOS1 NAV1 NAXE NCK1 NCKAP1 NDST2 NEBL NEDD4L NEDD9 NEGR1 NEIL2 NENF NFASC NFE2L1 NFIA NFIL3 NICN1 NID1 NIPAL3 NME3 NMI NNMT NOP16 NOP53 NOVA1 NPDC1 NPR3 NPTXR NQO2 NR3C1 NT5M NTRK2 NUPR1 OAS1 OAS2 OAS3 OLFM1 OLFML2A OLFML3 OMA1 OMD OPTN OSBPL9 P3H2 P3H4 PABPC1 PABPC4 PAG1 PALLD PAPPA PAPSS1 PAPSS2 PARD3B PARP12 PARP14 PARP9 PCDH18 PCGF5 PCK2 PCNP PCSK2 PCYOX1 PDCD2L PDE1A PDE1C PDGFD PDGFRL PDLIM2 PDLIM5 PDXK PDZD2 PEA15 PEAK1 PEX11B PF4V1 PFDN5 PFN2 PGK1 PGM1 PHACTR2 PHB2 PHGDH PHLDA3 PHYHD1 PIK3R1 PITPNM3 PITX1 PLAAT4 PLAC9 PLAGL1 PLBD1 PLCD3 PLCE1 PLD3 PLEC PLEKHO2 PLOD2 PLP2 PLPP1 PLPP3 PLSCR1 PLSCR4 PLXDC2 PLXNB1 PLXNB2 PM20D2 PMP22 PNMA2 PNRC1 PODN PODNL1 POGLUT3 POLD4 POLDIP3 POLR1H POLR2L POPDC1 PPARGC1A PPDPF PPIC PPL PPP1R13L PPP1R14C PPP1R16A PPP1R3C PPP4R4 PPWD1 PRDX1 PRDX2 PRDX5 PRELP PRKAG2 PRKD1 PRMT2IP PROS1 PROSER2 PRPH PRPSAP1 PRR16 PRSS23 PRUNE2 PSAT1 PTGDS PTGFR PTGFRN PTH1R PTK2B PTPN14 PTPRF PTPRU PTRH1 PTTG1IP PTX3 PVR PXDC1 PXDN PYCR1 PYCR2 PYGL PYGO1 PYROXD1 QRICH2 RAB11FIP2 RABGAP1 RACK1 RAD1 RAMP1 RARRES2 RASD2 RASL10B RASSF1 RASSF7 RBBP5 RBMS2 RBMS3 RBP4 RCAN1 RCN1 RDX RECK REV3L RFNG RGMA RHOA RHOB RHOBTB1 RHOD RIGI RNASE4 RNASET2 RNF13 RNF130 RNF144B RNF187 RNF19A RNF220 RNH1 ROCK2 RPL10 RPL10A RPL10L RPL11 RPL12 RPL13 RPL13A RPL14 RPL15 RPL18 RPL18A RPL19 RPL21 RPL22 RPL23 RPL23A RPL26 RPL27 RPL27A RPL28 RPL29 RPL3 RPL30 RPL31 RPL32 RPL35 RPL36 RPL37A RPL4 RPL41 RPL5 RPL6 RPL7 RPL7A RPL8 RPL9 RPLP0 RPLP1 RPLP2 RPS10 RPS11 RPS12 RPS13 RPS14 RPS15 RPS15A RPS16 RPS17 RPS18 RPS19 RPS2 RPS20 RPS23 RPS25 RPS26 RPS27 RPS3 RPS3A RPS4X RPS4Y1 RPS5 RPS6 RPS6KA2 RPS8 RPS9 RPSA RPSA2 RRAD RRAGD RRAS RRM2B RSAD2 RTL10 RUBCNL RUNX1 RUNX1T1 RWDD4 RXRA RXYLT1 S100A2 SAA1 SAMD4A SAMD9L SBDS SCAF11 SCARF2 SCD SCNN1A SCO2 SCRG1 SCUBE2 SDC4 SDK2 SEC22C SELENBP1 SELENOM SEMA3B SEMA3C SERAC1 SERPINA1 SERPINA3 SERPING1 SERPINH1 SETBP1 SFN SGCE SGCG SGK1 SGMS2 SH3BGR SH3BP2 SHANK2 SHFL SHMT2 SIAE SIGMAR1 SIX2 SIX4 SLC10A3 SLC15A3 SLC15A4 SLC1A4 SLC1A5 SLC23A2 SLC25A1 SLC25A27 SLC25A36 SLC25A6 SLC26A6 SLC29A1 SLC2A1 SLC2A12 SLC2A4RG SLC35B3 SLC35F6 SLC38A1 SLC38A10 SLC39A14 SLC39A3 SLC39A6 SLC39A8 SLC41A3 SLC48A1 SLC66A3 SLC7A2 SLC7A5 SLFN5 SLIT3 SLPI SMAD9 SMARCD2 SMARCD3 SMC6 SMOC1 SMOC2 SNAI1 SNORC SNRPD2 SNX10 SNX24 SOCS5 SOD2 SORBS2 SORBS3 SORCS2 SOX15 SP110 SPAG1 SPAG16 SPAG4 SPARC SPATA18 SPATA20 SPOP SPSB2 SRM SSC5D STAT1 STAT2 STAT3 STAT5A STC2 STING1 STK26 STK32A STK38 STK38L STOM STOML1 STS SULF2 SVEP1 SYCP2 SYNGR2 SYNJ1 SYNM SYNPO TASP1 TBC1D2 TBC1D4 TBC1D9B TBL1XR1 TBX18 TCEA1 TCEA2 TCEAL2 TCF7L2 TCTA TCTN1 TENM2 TENT5A TENT5B TENT5C TES TGFBR3 TGFBR3L THAP12 THBS1 THBS3 THRA THRB THY1 TIMP3 TJP2 TLCD2 TLE2 TM9SF4 TMBIM1 TMEM109 TMEM129 TMEM147 TMEM17 TMEM179B TMEM18 TMEM238 TMEM267 TMEM35B TMEM42 TMEM43 TMEM45A TMEM54 TMEM61 TMEM64 TMX4 TNFAIP2 TNFRSF1A TNFSF10 TNS2 TNS3 TOB1 TOB2 TOGARAM1 TOMM7 TOR3A TP53I11 TPCN2 TPD52 TPM1 TPMT TPT1 TRAM1 TREX1 TRIB3 TRIM14 TRIM22 TRIM25 TRIM47 TRMT9B TRNP1 TSC22D3 TSEN15 TSKU TSLIG3C TSPAN12 TSPAN3 TSPAN4 TSPOAP1 TTPAL TUBB2A TXNIP U2AF1L4 UBA52 UBE2L6 UGP2 ULBP1 ULK2 UNC93B1 UPP1 UXT VASN VCAM1 VCAN VDR VGLL3 VPS13A VPS51 VSIR VWA1 WARS1 WASF3 WDR41 WNK4 WSB1 WWP2 XAF1 XPOT XXYLT1 YBX3 YEATS2 YIF1A YIPF2 YWHAB YWHAH YWHAZ ZBTB10 ZBTB16 ZBTB47 ZDHHC14 ZFHX4 ZFP36L1 ZFP36L2 ZFTRAF1 ZFYVE21 ZHX3 ZMAT3 ZMYND11 ZMYND12 ZNF22 ZNF326 ZNF33B ZNF503 ZNF581 ZNF593 ZNF704 ZNF853 ZNFX1
Column: 41598_2020_72261_MOESM3_ESM.xlsx-NP_upregulated-Unnamed_1
Caption: < 0.05 at higher levels compared to AF cells. (Table. 2 and Supplementary Table. **S2**)  Supplementary information 3

Paper: PMC7499307
